Gene lists read by software from the paper's tables and supplementary files (Rummagene). Names were converted to human gene symbols, whatever the organism studied; row order is not kept.

Genes (5): CNKSR2, GKAP1, NEXMIF, RGS7, ST18
Column: CAS-115-2985-s001.pdf-1-ADAM22

Genes (5): DCX, GPR137C, NRXN1, RTN1, STXBP5L
Column: CAS-115-2985-s001.pdf-1-ASCL1

Genes (5): ELAVL4, INSM1, PPM1E, SLC1A2, TTLL7
Column: CAS-115-2985-s001.pdf-1-CACNA1A

Genes (5): EML5, KCNC1, PSIP1, SLC4A8, ZDHHC15
Column: CAS-115-2985-s001.pdf-1-CACNA2D2

Genes (7): ETV1, ETV4, FLII, GABPA, IRF1, IRF3, YY1
Column: CAS-115-2985-s001.pdf-2-factor

Genes (7): E2F3, E2F4, E2F6, MYBL2, NKRF, NRF1, YY1
Column: CAS-115-2985-s001.pdf-2-factor_1

Paper: PMC11462940
